Source: Rummagene, which extracts columns of genes from supplementary tables. Genes are given as human symbols even where the study used another organism, and not in the table's order.

Genes (8): CANT1 CMPK1 DHODH GMPS PDE6B POLR3GL RRM2B TXNRD1
Column: Table_1.docx-0-Supplementary_Table_S1_Primers_for_qRT-PCR_detection
Caption: applied using RNA Quick Purification Kit. An overview of primer sequences is provided in **Supplementary Table S1**  Click here for additional data file

Paper: PMC9745154
